Gene lists read by software from the paper's tables and supplementary files (Rummagene). Names were converted to human gene symbols, whatever the organism studied; row order is not kept.

Genes (39): ALDH2, ALDH9A1, ALDH3A2, ALDH1B1, ALDH7A1, ACYP2, ME1, FH, ACACA, MDH2, PDHA1, ACSS2, HAGH, LDHA, LDHAL6B, DLD, PKLR, ACYP1, LDHD, ACOT12, PDHB, ACSS1, LDHC, PCK2, ME2, ACAT2, ME3, LDHAL6A, GLO1, PC, PCK1, LDHB, MDH1, PDHA2, PKM, GRHPR, ACAT1, DLAT, ACACB
Column: 12864_2021_8126_MOESM1_ESM.xlsx-Pyruvate_metabolism-Unnamed_1

Genes (39): PGAM2, ALAS1, PGAM4, ALDH7A1, DAO, GLYCTK, PSPH, SARDH, AOC2, AGXT, PGAM1, GRHPR, CBS, BPGM, BHMT, DLD, AGXT2, GCSH, PHGDH, CTH, GAMT, GLDC, SRR, MAOA, AMT, GATM, SDSL, CHDH, GNMT, ALAS2, DMGDH, GCAT, MAOB, SHMT1, SDS, PSAT1, PIPOX, AOC3, SHMT2
Column: 12864_2021_8126_MOESM1_ESM.xlsx-Glycin_serin_threonineMet-Unnamed_1

Genes (69): MTOR, PKM, PIK3R1, NTRK3, GLS2, HK2, HK3, MYC, TP53, LDHB, SLC2A2, PGAM1, PFKM, MAP2K1, GCK, PFKL, AKT3, LDHC, NRAS, GLS, PDHA2, PDHB, MAPK3, SIRT3, FGFR3, IDH1, FGFR1, LDHAL6B, MAPK1, SIRT6, PIK3R2, SLC2A1, PFKP, KRAS, ERBB2, PIK3R3, SLC7A5, PGAM2, MAP2K2, FGFR2, RET, HKDC1, MET, PDGFRB, TIGAR, RAF1, PIK3CA, HIF1A, LDHAL6A, KIT, PGAM4, SLC1A5, SLC16A3, LDHA, PTEN, PDK1, PIK3CD, AKT1, HK1, PDHA1, SCO2, AKT2, PIK3CB, FLT3, HRAS, PDGFRA, EGFR, NTRK1, G6PD
Column: 12864_2021_8126_MOESM1_ESM.xlsx-CentrCarbon_Metabl_in_cancer-Unnamed_1

Genes (76): PLTP, PLIN2, RXRB, PCK2, PLIN5, FABP7, HMGCS1, GK, FABP2, FABP3, UBC, PLIN1, FABP4, APOC3, CPT2, ME3, CPT1C, RXRG, FABP5, MMP1, CPT1A, ACOX3, FADS2, FABP1, ACSL5, CYP27A1, ACSBG2, SORBS1, ACADM, ACSL6, ACOX2, PDPK1, RXRA, PPARA, SLC27A2, CYP4A22, PPARD, ACSL3, ACSL4, PPARG, CYP7A1, SCD5, ACAA1, ANGPTL4, APOA1, PCK1, CYP4A11, ME1, ACOX1, LPL, UCP1, FABP6, ACADL, ILK, APOA5, SLC27A4, SLC27A6, CD36, ACSBG1, SLC27A1, CYP8B1, CPT1B, PLIN4, GK2, APOA2, NR1H3, ACSL1, HMGCS2, AQP7, SCP2, DBI, EHHADH, SCD, SLC27A5, ADIPOQ, OLR1
Column: 12864_2021_8126_MOESM1_ESM.xlsx-PPAR_signaling_pathway-Unnamed_1

Genes (119): MRPS22, COQ6, UQCR10, PTCD3, MT-ND2, HADHA, LRP1, SOD2, CYC1, UQCC1, AGPAT3, AURKAIP1, C1QBP, ACSF2, HSPD1, FASTKD4, DNAJC11, EEF2K, DNAJA3, COX7A2, POLN, MT-CO3, SLC25A39, GLRX5, OGDH, DLST, ECH1, GOT1, CIAPIN1, BCKDHB, FLAD1, PYGB, SDHA, SLC25A11, PCK1, LEP, SDC4, VWA8, AMACR, IDH3A, GK, ADCY3, CHCHD3, DMRT2, MRPS5, CAVIN3, MRPL15, KCNK3, ECSIT, ETFA, PIK3R1, LETMD1, DES, IGF1, COX10, NDUFAB1, COX5A, POLDIP2, NDUFB7, MRPS18B, PPARGC1B, IDH3B, MTIF2, ACO2, PPIF, DLD, UQCRB, ACAT1, NDUFS3, NDUFB2, CCDC80, NDRG1, QSOX1, MARCHF5, SUCLG1, SGPL1, TIMM50, UQCRC1, EEPD1, EHHADH, THEM4, BSG, LPGAT1, AKAP1, IMMT, ACSL5, COL3A1, NDUFS2, OXNAD1, PDHA1, HSPA9, NDUFV1, SDHC, COL4A2, ACADVL, GATB, PANK1, NRIP1, NDUFB9, MRPS7, NDUFA13, CPT1B, NDUFS1, CRLS1, ACVR1C, ACADS, ECHS1, NDUFS8, MRPL34, TIMM44, MT-ND3, NNAT, UCP1, NUPR1, NDUFAF5, PHB2, GADD45A, CCND2, HCCS
Column: 12864_2021_8126_MOESM6_ESM.docx-0-BATLAS_Gene_ID
Caption: expression patterns of these marker-genes (BATLAS 98 brown and 21 white genes, Additional file **6**)  Additional file 6: Supplementary Table 1. List of BATLAS Marker-genes

Genes (115): MRPL34, NDUFS2, NNAT, NDUFS3, SDC4, PPARGC1B, DLST, SLC25A11, AKAP1, COX7A2, AGPAT3, IGF1, COX5A, CCND2, LPGAT1, UQCRC1, PANK1, DLD, COX10, ACADS, SLC25A39, PDHA1, ACADVL, DMRT2, MTIF2, SUCLG1, CRLS1, UCP1, ACO2, DNAJA3, OGDH, THEM4, NDUFV1, ACVR1C, COL4A2, NDUFB9, MRPS7, ETFA, AMACR, FLAD1, ACSF2, CPT1B, NUPR1, ECH1, MARCHF5, UQCC1, PPIF, UQCR10, NDUFS1, VWA8, ADCY3, FASTKD4, NDUFAB1, NDUFB2, PHB2, AURKAIP1, GLRX5, HADHA, COQ6, PTCD3, QSOX1, MRPL15, CYC1, POLDIP2, MRPS22, LEP, ACSL5, C1QBP, PIK3R1, GADD45A, MRPS18B, TIMM44, NDUFS8, IMMT, NRIP1, CHCHD3, TIMM50, EEPD1, EEF2K, CCDC80, SDHC, NDUFA13, GATB, OXNAD1, NDUFAF5, COL3A1, HSPD1, UQCRB, HCCS, PYGB, GOT1, ECHS1, SGPL1, BSG, NDUFB7, HSPA9, CAVIN3, SDHA, GK, IDH3A, EHHADH, DES, DNAJC11, IDH3B, PCK1, POLN, KCNK3, LETMD1, ACAT1, LRP1, MRPS5, NDRG1, CIAPIN1, ECSIT, BCKDHB
Column: 12864_2021_8126_MOESM6_ESM.docx-0-Human_Code
Caption: expression patterns of these marker-genes (BATLAS 98 brown and 21 white genes, Additional file **6**)  Additional file 6: Supplementary Table 1. List of BATLAS Marker-genes

Genes (56): PGAP4, ETFB, ACAA2, PKM, ACADS, CPT2, UCP1, SIRT3, ETFDH, SLC25A19, MRPL34, NDUFA8, DNAJC15, HOXC8, UQCR11, DLD, UQCRC1, NDUFA10, KGD4, CYC1, FH, IDH3G, NDUFS3, SDHB, NDUFB8, NDUFV1, MECR, SLC25A20, GRIA3, NDUFS1, NDUFAB1, NDUFA9, IDH3A, SHMT1, DLST, HADHB, IMPDH1, CIDEA, ZIC1, IDH2, COX7A1, CS, ETFA, LPGAT1, PGK1, AR, SGPP1, PDHA1, CYCS, ACO2, SDHD, ALCAM, PDK4, PPIF, PALD1, FAHD1
Column: 12864_2021_8126_MOESM7_ESM.docx-0-Human_Code
Caption: 6, Supplementary Table 1 [21].; ProFAT 53 brown and 6 white genes; Additional file **7**  Additional file 7: Supplementary Table 2. List of ProFAT Marker-genes

Paper: PMC8665548 (part 6 of 6)
